Paper: PMC12296510 (part 2 of 3)
Gene lists read by software from the paper's tables and supplementary files (Rummagene). Names were converted to human gene symbols, whatever the organism studied; row order is not kept.

Column: mmc4.xlsx-Table_S3C-Unnamed_21
Genes (583): AAK1 ABCF1 ACIN1 ADAR ADD1 ADD3 ADNP ADRM1 AGFG1 AHCTF1 AHNAK AHNAK2 AKAP1 AKAP13 AKT1S1 ALKBH5 ANAPC1 ANKHD1 ANLN ANXA2 ARAF ARFGAP1 ARFGAP2 ARHGAP35 ARHGDIA ARHGEF10 ARHGEF2 ARID1A ARID2 ARID4B ASCC3 ATXN10 ATXN2 ATXN2L AUP1 BAG3 BAIAP2 BAIAP2L1 BASP1 BAZ1A BAZ2A BIRC6 BOD1L1 BORCS6 C8orf33 CAD CALD1 CAMK2G CAMSAP2 CARMIL1 CAST CAVIN1 CBX5 CBX8 CCDC124 CCDC88A CCDC9 CCT2 CCT3 CDC16 CDC37 CDC42EP4 CDC5L CDCA2 CDK12 CDK9 CDKN2AIP CDV3 CENPF CEP131 CEP170 CEP97 CHAF1A CHD1L CHD4 CHERP CIAPIN1 CIRBP CLINT1 CLIP1 CLNS1A CNOT12 CNOT2 COIL COPRS CORO7 CPSF7 CRIP2 CSDE1 CTNNA1 CTNNB1 CTNND1 CTTN CUL4A DBNL DCAF1 DCTPP1 DDI2 DDX17 DDX20 DDX39B DDX3X DDX41 DDX49 DDX5 DENND4C DHX15 DHX30 DHX36 DHX38 DHX9 DIP2B DLGAP5 DNAJB1 DNAJC2 DNAJC9 DNMT1 DOCK7 DPF2 DPYSL2 DSG2 DYNC1I2 DYNC1LI1 ECT2 EEF1D EFHD2 EGFR EHBP1 EIF2A EIF2D EIF2S2 EIF3A EIF3C EIF3E EIF3J EIF3L EIF4B EIF4EBP1 EIF4G1 EIF4G2 EIF4G3 EMC4 EMD EMG1 ENAH ENSA EPB41L1 EPS15L1 EPS8 ERBIN ESYT2 EXOC8 FAM120A FASN FBL FHOD1 FKBP15 FKBP4 FLNA FRMD8 FTSJ1 FTSJ3 FUBP1 FUBP3 FUNDC2 FXR1 FXR2 G3BP1 G6PD GAPVD1 GATAD2B GFPT1 GIGYF2 GOLGA4 GOSR1 GPKOW GPS1 GRWD1 GSK3A GSK3B GSPT1 GTF2E2 GTF2I GTF3C2 GTF3C3 HAUS6 HDLBP HEATR1 HEATR3 HMGA1 HMGB1 HMGN1 HNRNPA0 HNRNPA1 HNRNPA2B1 HNRNPC HNRNPD HNRNPF HNRNPH1 HNRNPH3 HNRNPK HNRNPM HNRNPU HSPB1 HTATSF1 HUWE1 INCENP IRF2BP2 IRF2BPL ITPR3 ITPRID2 IWS1 JPT2 KANK2 KDM1A KDM2A KDM3B KHDRBS1 KHSRP KIAA1671 KIF20A KIF21A KIF2C KIF4A KLC1 KLC2 KPNA2 KPNA4 KRT18 KTN1 LARP1 LAS1L LASP1 LIMA1 LIMD1 LMNA LMNB1 LMNB2 LMO7 LRRC41 LRRFIP1 LSM14A LUC7L2 LUZP1 MACF1 MAD1L1 MAGED2 MAP1S MAP2K3 MAP3K20 MAP4 MAP7 MAPK1 MAPK3 MAPRE2 MARCKS MARCKSL1 MARK2 MATR3 MAVS MBD3 MCM4 MCM6 MED14 MEPCE METAP2 MFF MIA3 MINK1 MKI67 MLF2 MLH1 MOB1A MOB1B MORF4L2 MPG MPRIP MPZL1 MRE11 MRTFB MSH6 MTDH MYBBP1A MYO1E NAP1L1 NAT10 NBN NCAPD2 NCAPH NCBP2 NCBP3 NCOA5 NCOR1 NCOR2 NDE1 NDRG1 NEDD4 NEK9 NELFE NF1 NFIC NFKB2 NFX1 NGDN NHERF2 NIPBL NKRF NOB1 NOLC1 NONO NOSIP NPM3 NR3C1 NSMCE2 NUCLEOLIN NUDC NUDCD1 NUFIP2 NUMA1 NUP107 NUP133 NUP153 NUP205 NUP214 NUP35 NUP50 NUP93 NUP98 NXF1 OAS3 ORC2 OSBPL11 OSBPL8 OTUD4 PAK2 PAK4 PALLD PALM2AKAP2 PALS1 PANK4 PARD3 PARN PAWR PCBP1 PCLAF PCNP PDAP1 PDCD6IP PDLIM1 PDLIM5 PDLIM7 PDXDC1 PDZD8 PEX19 PFKFB3 PHF3 PHF6 PHKB PHLDB2 PI4K2A PIH1D1 PIK3R4 PKN1 PKN2 PKP3 PLCB3 PLCG1 PLEC PLEKHA5 PLIN3 PLK1 PLRG1 PNKP POLA2 POLD3 POLDIP3 POLR1G POLR2A PPFIBP1 PPHLN1 PPP1R10 PPP1R12A PPP2R5D PPP6R3 PRC1 PRKAB1 PRKCA PRKDC PRKRA PRPF3 PRRC2A PRRC2B PRRC2C PSMC3 PSMD11 PSME3IP1 PTMA PTPN1 PTPN12 PXN RAB11FIP1 RAB11FIP5 RAB34 RACGAP1 RAD18 RAD23B RAI1 RANBP1 RANBP2 RAP1GAP RB1 RBBP6 RBM10 RBM14 RBM15 RBM17 RBM25 RBM26 RBM3 RBM39 RBMX RBX1 RCC2 RETREG3 RFC1 RIF1 RIN1 RNF126 RPA1 RPAP3 RPL24 RPL29 RPRD2 RPS10 RPS6 RPS6KA1 RPS6KA3 RPS6KA4 RRP12 RTF1 RTF2 SACK1H SAFB SAMD4B SAP30BP SARNP SART1 SBDS SCAF11 SCAMP2 SCD SCRIB SEC16A SENP3 SEPTIN6 SEPTIN9 SERBP1 SF1 SF3A1 SFPQ SH2D4A SHTN1 SIPA1L3 SLC1A5 SLC3A2 SLC4A2 SLK SLX9 SMARCC1 SMARCC2 SMC1A SMG9 SNAPIN SND1 SNW1 SNX2 SON SPAG7 SPATS2 SPECC1 SRFBP1 SRP72 SRPRB SRRM2 SRSF2 SRSF6 SSR3 SSRP1 STK10 STK3 STK4 STMN1 STRAP STRN STRN3 STRN4 STX7 SUPT5H SYNPO SYNRG TAF15 TAGLN2 TARDBP TAX1BP3 TBC1D10B TBC1D15 TBC1D5 TBK1 TCEAL4 TCF25 TCOF1 TFG TFIP11 THOC2 THRAP3 TJP1 TK1 TLN1 TMOD3 TMPO TMX1 TNRC6B TNS3 TOP2A TOR1AIP1 TP53BP1 TPR TPX2 TRAFD1 TRIM28 TRIM47 TRIOBP TRIP11 TRIP12 TRIR TRRAP TRUB1 TSG101 TUT7 TXLNG U2AF1 U2SURP UBAP2 UBAP2L UBASH3B UBE2O UBE2T UBR5 UBXN1 UBXN4 UFD1 UIMC1 USP10 USP15 USP24 USP5 UTP14A UTP25 VAPB VCPIP1 VIM VPS13C VRK1 WASHC2C WDR74 WIZ WNK1 XPO1 XRCC6 YBX1 YBX3 YLPM1 YTHDF2 ZC3H13 ZC3HAV1 ZCCHC8 ZFYVE16 ZGPAT ZMYM4 ZNF217 ZNF326 ZRANB2 ZYX

Column: mmc5.xlsx-Table_S4A-Unnamed_10
Genes (2289): A2M A2ML1 AAAS AARS1 ABCB7 ABCD1 ABCD3 ABCF1 ABCF2 ABCF3 ABCG2 ABHD10 ABI1 ABLIM1 ACAA2 ACACA ACACB ACAD9 ACADM ACADVL ACAT1 ACAT2 ACBD3 ACIN1 ACLY ACO2 ACOT8 ACOT9 ACP1 ACSL3 ACSL4 ACTG1 ACTL6A ACTN1 ACTN4 ACTR1A ACTR2 ACTR3 ADAR ADNP ADRM1 ADSL AFAP1 AFF4 AFG2B AFG3L2 AGL AGO2 AGO3 AGPS AGRN AHCTF1 AHCY AHNAK AHNAK2 AHSA1 AIFM1 AIMP1 AIMP2 AK2 AK4 AKAP1 AKAP8 AKAP8L ALDH18A1 ALDH1B1 ALDH3A2 ALDH7A1 ALDH9A1 ALDOA ALG1 ALOX12B ALPP ALYREF ANKHD1 ANKLE2 ANKRD17 ANLN ANP32A ANTXR1 ANXA1 ANXA11 ANXA2 ANXA3 ANXA4 ANXA5 ANXA6 ANXA7 AP1B1 AP1G1 AP2A1 AP2A2 AP2B1 AP2M1 AP2S1 AP3D1 APEH APEX1 API5 APOA1 APOBEC3C APOD APRT APTX AQR ARCN1 ARF4 ARF5 ARF6 ARG1 ARGLU1 ARHGAP21 ARHGEF1 ARHGEF2 ARID3A ARID5B ARL1 ARL6IP4 ARL6IP5 ARPC1B ARPC2 ARPC3 ARPC4 ARPC5 ARRB2 ASAH1 ASF1A ASH2L ASPH ASS1 ATAD1 ATAD3A ATAD3B ATL3 ATP1A1 ATP1B1 ATP1B3 ATP2A2 ATP2B1 ATP2C1 ATP5F1A ATP5F1B ATP5F1C ATP5F1D ATP5MF ATP5MG ATP5MK ATP5PB ATP5PD ATP5PF ATP5PO ATP6V0A1 ATP6V1A ATP6V1H ATRX ATXN10 ATXN2 ATXN2L AUP1 AURKA AURKB AXIN1 AZGP1 B2M BAG1 BAG2 BAG3 BAG6 BANF1 BASP1 BAZ1B BBX BCAP31 BCAS2 BCCIP BCKDHA BCLAF1 BCOR BLMH BLVRA BMP2K BMS1 BOP1 BRIX1 BSG BST2 BTF3 BUB3 BUD23 BZW2 C11orf98 C19orf53 C1QBP C1orf35 C3 C8orf33 CACYBP CAD CALD1 CALML3 CALML5 CALR CALU CAMK2G CAND1 CANX CAP1 CAPG CAPN1 CAPN2 CAPRIN1 CAPZA1 CAPZA2 CAPZB CARHSP1 CASP14 CAST CAT CAV1 CAV2 CAVIN1 CAVIN3 CBR1 CBX3 CBX4 CBX5 CBX8 CCAR1 CCAR2 CCDC124 CCDC137 CCDC47 CCDC59 CCDC6 CCDC86 CCDC97 CCN1 CCNC CCNK CCNT1 CCT2 CCT3 CCT4 CCT5 CCT6A CCT7 CCT8 CD109 CD44 CD55 CD59 CD63 CDC20 CDC27 CDC42 CDC42EP1 CDC42SE1 CDC5L CDC73 CDIPT CDK1 CDK11B CDK12 CDK17 CDK19 CDK2 CDK5 CDK9 CDKN1A CDKN2A CDKN2AIP CDSN CEBPZ CENPV CEP131 CEP170 CEP44 CEP85 CFAP20 CFL1 CFL2 CGAS CGN CHAF1A CHCHD2 CHCHD3 CHD3 CHD4 CHD7 CHERP CHLSN CHORDC1 CHTOP CIAPIN1 CIRBP CISD1 CIT CKAP4 CKAP5 CKB CLASP1 CLIC1 CLINT1 CLK3 CLPB CLPTM1 CLPTM1L CLPX CLTA CLTB CLTC CLU CLUH CMAS CMSS1 CNBP CNNM2 CNOT1 CNOT12 CNP CNPY2 CNTNAP4 COA7 COASY COBL COL12A1 COLGALT1 COMT COP1 COPA COPB1 COPB2 COPE COPG1 COPS3 COQ8A CORO1B CORO1C COX15 COX4I1 COX5A COX5B COXFA4 CPA4 CPM CPNE1 CPNE3 CPNE8 CPS1 CPSF1 CPSF2 CPSF3 CPSF6 CPSF7 CPT1A CREBBP CRNKL1 CRTAP CRTC2 CRTC3 CS CSDE1 CSE1L CSNK1A1 CSNK1E CSNK2A1 CSNK2A2 CSNK2B CSPP1 CSRP1 CST4 CST6 CSTA CSTB CSTF2 CTBP2 CTDP1 CTH CTNNA1 CTNNBL1 CTNND1 CTPS1 CTR9 CTSA CTSC CTSD CTSV CTSZ CTTN CUL1 CUL2 CUL4A CUL4B CUL5 CUX1 CWC15 CYB5B CYB5R3 CYC1 CYCS CYFIP1 CYP51A1 CYRIB DAB2 DAG1 DAP DAP3 DAPK3 DARS1 DARS2 DAZAP1 DBI DBN1 DBNL DBR1 DCAF13 DCAF6 DCAF7 DCAF8 DCD DCTN1 DCTN2 DDB1 DDB2 DDOST DDX1 DDX17 DDX18 DDX19B DDX20 DDX21 DDX23 DDX24 DDX27 DDX28 DDX31 DDX39A DDX39B DDX3X DDX41 DDX42 DDX46 DDX47 DDX5 DDX52 DDX54 DDX55 DDX56 DDX6 DECR1 DECR2 DEGS1 DEK DENND2B DERA DERL1 DERPC DHCR24 DHCR7 DHRS7B DHX15 DHX16 DHX30 DHX36 DHX37 DHX38 DHX8 DHX9 DIAPH1 DIAPH3 DIDO1 DIMT1 DIS3 DIS3L2 DKC1 DLAT DLD DLG1 DLG5 DLST DMD DNAJA1 DNAJA2 DNAJA3 DNAJB11 DNAJB12 DNAJB4 DNAJB6 DNAJC10 DNAJC11 DNAJC13 DNAJC21 DNAJC7 DNAJC8 DNAJC9 DNM1L DNM2 DNMT1 DNTTIP2 DOCK7 DPM1 DPY30 DPYSL2 DRG1 DSC1 DSC2 DSC3 DSG1 DSG2 DSP DST DSTN DTL DUT DYNC1H1 DYNC1I2 DYNC1LI1 DYNC1LI2 DYNLL1 DYNLRB1 EBNA1BP2 EBP ECD ECEL1 ECH1 ECHDC1 ECHS1 ECI1 ECI2 ECM1 ECPAS ECT2 EDC4 EEF1A1 EEF1B2 EEF1D EEF1E1 EEF1G EEF2 EFTUD2 EGFL7 EGFR EHD2 EIF2A EIF2AK2 EIF2B4 EIF2S1 EIF2S2 EIF2S3 EIF3A EIF3B EIF3D EIF3E EIF3F EIF3G EIF3H EIF3I EIF3J EIF3K EIF3L EIF3M EIF4A1 EIF4A3 EIF4B EIF4E2 EIF4ENIF1 EIF4G1 EIF4G2 EIF4H EIF5A EIF5B EIF6 ELAC2 ELAVL1 ELOA ELOB ELOC ELP1 EMC1 EMD EMG1 EML4 ENAH ENO1 ENY2 EP400 EPHX1 EPPK1 EPRS1 ERAL1 ERAP1 ERBIN ERCC6 ERGIC1 ERGIC3 ERH ERLIN2 ERMP1 ERO1A ERP29 ERP44 ESPL1 ESYT1 ESYT2 ETF1 ETFA ETFB EWSR1 EXOC4 EXOSC1 EXOSC10 EXOSC2 EXOSC3 EXOSC4 EXOSC6 EXOSC7 EXOSC9 EZR FABP5 FAF2 FAM120A FAM120B FAM13A FAM91A1 FANCI FAR1 FARS2 FARSA FARSB FASN FASTKD1 FASTKD4 FBL FBRS FBXO21 FBXO31 FCHO2 FDFT1 FDPS FEN1 FGD6 FH FHL2 FIP1L1 FIS1 FKBP10 FKBP4 FKBP5 FKBP9 FLG FLG2 FLII FLNA FLNB FLOT1 FLOT2 FLYWCH2 FMR1 FOXK1 FOXRED1 FRG1 FSCN1 FTSJ3 FUBP1 FUBP3 FUS FXR1 FXR2 G3BP1 G3BP2 G6PD GALK1 GALNT2 GANAB GAPDH GAPVD1 GAR1 GARS1 GART GATAD2A GATAD2B GBA1 GBF1 GCDH GCLM GCN1 GDI2 GEMIN4 GEMIN5 GEMIN8 GFM1 GFPT1 GGCT GGH GHITM GIGYF2 GLG1 GLO1 GLRX3 GLS GLUD1 GLYR1 GMDS GMPPA GMPS GNA11 GNA13 GNAI1 GNAI2 GNAI3 GNAS GNB2 GNB4 GNG12 GNL2 GNL3 GOLGA2 GOLGA3 GOLGB1 GORASP2 GOT2 GPATCH11 GPATCH4 GPATCH8 GPD2 GPI GPKOW GPRC5A GPS1 GPX8 GRPEL1 GRSF1 GRWD1 GSDMA GSE1 GSK3B GSN GSTK1 GSTM3 GSTP1 GTF2F1 GTF2I GTF3C1 GTF3C2 GTF3C3 GTF3C4 GTF3C5 GTPBP1 GTPBP10 GTPBP4 GTPBP6 H1-10 H1-2 H1-4 H1-5 H2AC21 H2BC26 H3-7 HACD2 HACD3 HACL2 HADHA HADHB HAL HARS1 HARS2 HAT1 HAX1 HBA2 HBB HCCS HCFC1 HDAC1 HDAC2 HDGF HDHD5 HDLBP HEATR1 HELZ HERC2 HEXB HEXIM1 HIP1 HIP1R HIRA HK2 HLA-A HLA-B HLA-C HLTF HM13 HMG20B HMGA1 HMGB1 HMGB2 HMGN1 HMGN5 HMMR HNRNPA0 HNRNPA1 HNRNPA2B1 HNRNPA3 HNRNPAB HNRNPC HNRNPD HNRNPDL HNRNPF HNRNPH1 HNRNPH2 HNRNPH3 HNRNPK HNRNPL HNRNPLL HNRNPM HNRNPR HNRNPU HNRNPUL1 HNRNPUL2 HP HP1BP3 HPD HPDL HPRT1 HRNR HS2ST1 HSD17B10 HSD17B4 HSDL2 HSP90AA1 HSP90AB1 HSP90B1 HSPA4 HSPA4L HSPA5 HSPA8 HSPA9 HSPB1 HSPD1 HSPE1 HSPH1 HTATSF1 HTRA1 HTRA2 HUWE1 HYOU1 IARS1 IARS2 ICAM1 ICAM5 IDE IDH1 IDH2 IDH3A IDH3B IFI16 IFI35 IFITM3 IGBP1 IGF2BP1 IGF2BP2 IGF2BP3 IGF2R IK ILF2 ILF3 ILK IMMT IMPA2 IMPDH1 IMPDH2 INF2 INTS6 IPO4 IPO5 IPO7 IPO9 IQGAP1 IRF2BP2 IRF2BPL IRS2 ISCU ISY1 ITGB1 ITPR1 ITPR2 ITPR3 ITPRID2 IVL IWS1 JAK1 JCHAIN JPT2 JUNB JUP KANK2 KARS1 KCMF1 KCTD10 KDM1A KHDRBS1 KHSRP KIAA1671 KIF14 KIF23 KIF2A KIF2C KIF4A KIF5B KIFC1 KIFC3 KLK7 KMT2D KNSTRN KPLCE KPNA2 KPNA3 KPNA4 KPNA6 KPNB1 KPRP KRR1 KRT1 KRT18 KRT6B KRT78 KRT9 KTN1 KYNU L1CAM LACRT LACTB LAMA5 LAMB1 LAMC1 LAMP1 LAMTOR1 LANCL1 LARP1 LARP4 LARP4B LARP7 LARS1 LAS1L LASP1 LBR LCN1 LDHA LDHB LEMD2 LEMD3 LEO1 LETM1 LGALS1 LGALS3 LGALS3BP LGALS7B LIG3 LIMA1 LIMCH1 LIMD1 LLPH LMNA LMNB1 LMNB2 LMO7 LONP1 LONP2 LORICRIN LPCAT1 LPP LRCH3 LRPPRC LRRC40 LRRC59 LRRFIP1 LRRFIP2 LSG1 LSM12 LSM14A LSM3 LSM4 LTA4H LTF LUC7L LUC7L2 LUC7L3 LUZP1 LYAR LYN LYPD3 LYZ LZTS2 MACF1 MACROH2A1 MAGED2 MAGOHB MAGT1 MAIP1 MAP2K3 MAP4 MAP4K4 MAP7 MAP7D1 MAPK1 MARCKS MARK1 MARS1 MAT2A MAT2B MATR3 MAU2 MAZ MBD2 MBOAT7 MCAM MCCC1 MCCC2 MCM2 MCM3 MCM4 MCM5 MCM6 MCM7 MCMBP MCRIP2 MCTP2 MCU MDC1 MDH1 MDH2 ME1 ME2 MED1 MED10 MED11 MED12 MED13 MED13L MED14 MED15 MED16 MED17 MED18 MED20 MED22 MED24 MED27 MED28 MED29 MED30 MED31 MED4 MED6 MED7 MED8 MEF2D MEPCE METAP2 METTL15 METTL3 MFAP1 MFN2 MGME1 MGST1 MGST3 MIDEAS MIF MISP MKI67 MLF2 MLH1 MLYCD MMAB MMS19 MN1 MORF4L1 MORF4L2 MOV10 MPG MPLKIP MPRIP MRE11 MRM1 MRM3 MRPL11 MRPL12 MRPL13 MRPL14 MRPL15 MRPL17 MRPL19 MRPL22 MRPL23 MRPL24 MRPL28 MRPL3 MRPL30 MRPL37 MRPL38 MRPL39 MRPL4 MRPL40 MRPL41 MRPL44 MRPL45 MRPL46 MRPL47 MRPL48 MRPL49 MRPL50 MRPL53 MRPL55 MRPS18A MRPS18B MRPS2 MRPS22 MRPS23 MRPS26 MRPS27 MRPS28 MRPS30 MRPS31 MRPS34 MRPS35 MRPS5 MRPS6 MRPS7 MRPS9 MRTO4 MSH2 MSH3 MSH6 MSI2 MSN MT-CO2 MTA2 MTA3 MTARC1 MTCH2 MTCL1 MTCL2 MTDH MTG2 MTHFD1 MTHFD1L MTHFD2 MTPAP MTREX MUC5B MUCL1 MVP MYBBP1A MYH10 MYH9 MYL6 MYL6B MYO18A MYO19 MYO1B MYO1C MYO1E MYO5A MYO5C MYO6 MYOF MYPN N4BP3 NACA NACC1 NADK2 NAMPT NANS NAP1L1 NAP1L4 NASP NAT10 NCAPD2 NCAPG NCAPH NCBP1 NCCRP1 NCKAP1 NCLN NCOA3 NCOA5 NCOA6 NCOR1 NCOR2 NCSTN NDUFA10 NDUFA13 NDUFA5 NDUFA8 NDUFA9 NDUFAB1 NDUFB10 NDUFB11 NDUFB4 NDUFB9 NDUFS1 NDUFS2 NDUFS3 NDUFS5 NDUFS8 NEK7 NELFA NELFE NEU2 NEXN NF2 NFIA NFIB NFIC NFKB2 NFS1 NFXL1 NHERF1 NHERF2 NHP2 NHS NHSL1 NIBAN2 NIFK NIPBL NIPSNAP1 NKRF NME1 NMNAT1 NMT1 NOB1 NOC3L NOC4L NOL6 NOL7 NOL9 NOLC1 NOMO1 NONO NOP14 NOP16 NOP2 NOP56 NOP58 NOP9 NPEPPS NPLOC4 NPM1 NPM3 NR4A3 NRAS NSA2 NSDHL NSF NSUN2 NSUN5 NTPCR NUCB1 NUCB2 NUCKS1 NUCLEOLIN NUDC NUDCD2 NUDT21 NUDT5 NUFIP2 NUMA1 NUMB NUP107 NUP133 NUP153 NUP155 NUP160 NUP188 NUP205 NUP210 NUP214 NUP50 NUP54 NUP62 NUP85 NUP88 NUP93 NUP98 NUSAP1 NVL NXF1 OGDH OLA1 OPA1 OTUB1 OTULIN OXA1L OXCT1 OXSR1 P3H1 P4HA1 P4HB PA2G4 PABPC1 PABPC4 PABPN1 PACSIN3 PAF1 PAICS PAIP1 PAK1IP1 PALLD PALM2AKAP2 PAPSS2 PARK7 PARL PARP1 PARP12 PATL1 PAWR PAXIP1 PC PCBP1 PCBP2 PCCA PCCB PCF11 PCID2 PCK2 PCLAF PCMT1 PCMTD1 PCNA PCNP PCSK9 PDAP1 PDCD10 PDCD11 PDCD4 PDCD6 PDCD6IP PDE3A PDHA1 PDHB PDHX PDIA3 PDIA4 PDIA6 PDLIM1 PDLIM5 PDLIM7 PDS5A PEBP1 PELO PELP1 PES1 PEX14 PFAS PFKL PFKM PFKP PFN1 PGAM1 PGAM5 PGD PGK1 PGM1 PGM2 PGRMC1 PGRMC2 PHAX PHB1 PHB2 PHC2 PHC3 PHF10 PHF3 PHF5A PHF6 PHGDH PHIP PHLDB2 PICALM PIGR PIK3C2A PIK3R4 PIP PIP5K1A PKM PKN2 PKP1 PKP2 PKP3 PKP4 PLAA PLBD1 PLEC PLEKHA5 PLEKHG3 PLIN3 PLK1 PLOD1 PLOD2 PLOD3 PLRG1 PLS3 PML PMPCB PMS2 PNN PNP PNPLA6 PNPT1 PODXL POF1B POLA1 POLD3 POLDIP2 POLDIP3 POLR1A POLR1C POLR1E POLR1G POLR2A POLR2B POLR2C POLR2E POLR2L POLRMT POM121 PON2 POP1 POP4 POR PPA1 PPAN PPFIA1 PPFIBP1 PPHLN1 PPIA PPIB PPIE PPIF PPIG PPIH PPIL1 PPIL2 PPIP5K2 PPM1G PPME1 PPP1CA PPP1CB PPP1CC PPP1R10 PPP1R12A PPP1R13L PPP1R18 PPP1R9A PPP1R9B PPP2CA PPP2CB PPP2R1A PPP2R1B PPP2R2A PPP2R5E PPP3CA PPP3R1 PPP6C PPP6R3 PPT1 PQBP1 PRB1 PRB3 PRB4 PRC1 PRCC PRDX1 PRDX2 PRDX3 PRDX4 PRDX5 PRDX6 PRH2 PRIM2 PRKAA1 PRKAR2A PRKCA PRKCI PRKCSH PRKDC PRMT1 PRMT5 PRORP PROSER2 PRP4K PRPF19 PRPF3 PRPF31 PRPF38A PRPF38B PRPF4 PRPF40A PRPF6 PRPF8 PRPS1 PRR14 PRR14L PRR4 PRRC2A PRRC2B PRRC2C PRSS2 PRSS21 PRSS56 PSAT1 PSIP1 PSMA1 PSMA2 PSMA3 PSMA4 PSMA5 PSMA6 PSMA7 PSMB1 PSMB2 PSMB3 PSMB4 PSMB5 PSMB6 PSMB7 PSMC1 PSMC2 PSMC3 PSMC4 PSMC5 PSMC6 PSMD1 PSMD11 PSMD12 PSMD13 PSMD14 PSMD2 PSMD3 PSMD4 PSMD5 PSMD6 PSMD7 PSME1 PSME3 PSMG1 PSMG2 PSPC1 PTBP1 PTCD3 PTDSS1 PTGES3 PTMA PTMS PTPMT1 PTPN1 PTPRD PTRH1 PUF60 PUM1 PUM3 PURA PURB PUS1 PUS7 PWP1 PWP2 PYCR1 PYCR2 PYCR3 PYM1 QARS1 QPCTL RAB10 RAB11FIP1 RAB14 RAB18 RAB1A RAB1B RAB20 RAB2A RAB30 RAB32 RAB34 RAB5A RAB5B RAB5C RAB6A RAB7A RAB9A RAC1 RACGAP1 RACK1 RAD23B RAD50 RAE1 RAI14 RALA RALY RAMAC RAN RANBP1 RANBP2 RANGAP1 RAP1B RAP2C RARS1 RAVER1 RBBP4 RBBP5 RBBP6 RBBP7 RBM10 RBM12 RBM12B RBM14 RBM15 RBM17 RBM19 RBM25 RBM26 RBM27 RBM28 RBM3 RBM33 RBM34 RBM39 RBM4 RBM42 RBM47 RBM5 RBM7 RBM8A RBMX RBX1 RCC1 RCC2 RCN1 RCN2 RCOR1 RDX RECQL REPIN1 REPS1 RER1 REXO4 RFC1 RFC2 RFC3 RFC4 RFC5 RFX5 RHBDD2 RHOA RHOG RHOT2 RICTOR RIF1 RIMS1 RING1 RMP24 RNF2 RNF20 RNF220 RNF40 RNF41 RNF7 RNH1 RNMT RNPEP RNPS1 RO60 RP2 RPA1 RPA2 RPA3 RPAP3 RPF2 RPL10 RPL10A RPL11 RPL12 RPL13 RPL13A RPL14 RPL15 RPL17 RPL18 RPL18A RPL19 RPL21 RPL22 RPL23 RPL23A RPL24 RPL26 RPL27 RPL27A RPL28 RPL29 RPL3 RPL30 RPL31 RPL32 RPL34 RPL35 RPL35A RPL36 RPL36A RPL37A RPL38 RPL4 RPL5 RPL6 RPL7 RPL7A RPL7L1 RPL8 RPLP0 RPLP1 RPLP2 RPN1 RPN2 RPP30 RPRD1B RPRD2 RPS10 RPS11 RPS12 RPS13 RPS14 RPS15 RPS15A RPS16 RPS17 RPS18 RPS19 RPS2 RPS20 RPS21 RPS23 RPS24 RPS25 RPS26 RPS27 RPS27A RPS27L RPS28 RPS29 RPS3 RPS3A RPS4X RPS5 RPS6 RPS6KA3 RPS7 RPS8 RPS9 RPSA RPTOR RRAS2 RRBP1 RRM1 RRP1 RRP12 RRP15 RRP1B RRP7A RRP8 RRS1 RSL1D1 RTCB RTF1 RTN4 RTN4RL2 RTRAF RUVBL1 RUVBL2 S100A10 S100A11 S100A14 S100A16 S100A4 S100A6 S100A7 S100A8 S100A9 S100P SACK1D SACK1H SACM1L SAE1 SAFB SAFB2 SAMM50 SARM1 SARNP SARS1 SARS2 SART1 SART3 SBSN SCAF4 SCAF8 SCAMP3 SCD SCFD1 SCNM1 SCRIB SCYL1 SDC2 SDF2L1 SDHA SDHB SEC11A SEC13 SEC16A SEC22B SEC23A SEC23B SEC23IP SEC24B SEC24C SEC31A SEC61A1 SEC61B SEC63 SEMG2 SENP1 SENP3 SENP6 SEPTIN10 SEPTIN11 SEPTIN2 SEPTIN7 SEPTIN9 SERBP1 SERPINA1 SERPINA12 SERPINB12 SERPINB2 SERPINB3 SERPINB4 SERPINB5 SERPINB6 SERPINB7 SERPINH1 SET SETX SF1 SF3A1 SF3A2 SF3A3 SF3B1 SF3B2 SF3B3 SF3B4 SF3B5 SF3B6 SFN SFPQ SFSWAP SFXN1 SFXN3 SFXN4 SGO1 SGO2 SH3PXD2A SH3PXD2B SHC1 SHCBP1 SHMT2 SHROOM3 SIN3A SIPA1 SIPA1L2 SKIC3 SKIC8 SKP1 SLC16A1 SLC16A3 SLC1A5 SLC25A1 SLC25A10 SLC25A11 SLC25A12 SLC25A13 SLC25A19 SLC25A22 SLC25A24 SLC25A3 SLC25A4 SLC25A5 SLC25A6 SLC27A2 SLC2A1 SLC30A1 SLC30A7 SLC35B2 SLC38A1 SLC39A7 SLC3A2 SLC4A1AP SLC7A5 SLIRP SLX9 SMARCA2 SMARCA4 SMARCA5 SMARCB1 SMARCC1 SMARCC2 SMARCE1 SMC1A SMC2 SMC3 SMC4 SMN2 SMNDC1 SMTN SMU1 SNCG SND1 SNRNP200 SNRNP40 SNRNP70 SNRPA SNRPA1 SNRPB2 SNRPC SNRPD1 SNRPD2 SNRPD3 SNRPE SNRPF SNTB2 SNU13 SNW1 SNX33 SNX9 SOAT1 SON SORBS2 SORBS3 SP1 SP2 SP3 SPATS2 SPATS2L SPECC1 SPECC1L SPRR2E SPTAN1 SPTBN1 SPTBN2 SPTLC1 SQOR SQSTM1 SREK1 SRFBP1 SRP14 SRP68 SRP72 SRP9 SRPK1 SRPK2 SRPRA SRPRB SRRM1 SRRM2 SRRT SRSF1 SRSF10 SRSF11 SRSF2 SRSF3 SRSF4 SRSF5 SRSF6 SRSF7 SRSF9 SSB SSBP1 SSR1 SSR4 SSRP1 ST13 STAT3 STAU2 STEEP1 STIM2 STIP1 STK26 STMN1 STOM STOML2 STRAP STRN STT3A STT3B STUB1 SUB1 SUCLA2 SUCLG1 SUCLG2 SUPT16H SUPT5H SURF4 SURF6 SVIL SYNCRIP SYNPO TACC2 TAF15 TAGLN2 TALDO1 TAP1 TAP2 TAPBP TARDBP TARS1 TARS2 TBC1D15 TBL1XR1 TBL2 TBL3 TCEA1 TCEAL4 TCERG1 TCF20 TCF25 TCOF1 TCP1 TEAD1 TECR TES TFAM TFAP2A TFB1M TFB2M TFG TFIP11 TFRC TGM1 TGM3 TGM5 THOC1 THOC2 THOC3 THOC6 THRAP3 TIMCC TIMM13 TIMM21 TIMM23 TIMM44 TIMM50 TIMMDC1 TIPRL TJP1 TJP2 TKT TLN1 TM9SF3 TMA16 TMCO1 TMED10 TMED2 TMED9 TMEM165 TMEM201 TMEM209 TMEM214 TMEM263 TMEM33 TMEM41B TMEM43 TMEM97 TMOD3 TMPO TMX1 TMX3 TNFAIP2 TNPO1 TNRC18 TNRC6A TNRC6B TNS1 TOE1 TOMM22 TOMM40 TOMM70 TOP1 TOP2A TOP2B TOR1AIP1 TOR1AIP2 TOX4 TP53BP1 TP53BP2 TPD52L2 TPI1 TPM1 TPM3 TPM4 TPP1 TPR TPT1 TPX2 TRA2B TRAF2 TRAF3IP2 TRAF7 TRAM1 TRAP1 TRIM25 TRIM27 TRIM28 TRIM29 TRIM33 TRIM56 TRIP13 TRIP6 TRIR TRMT1 TRMT10C TRMT1L TRMT2A TRMT6 TRMT61B TRPS1 TSFM TSG101 TSLIG3A TSLIG3B TSR1 TST TTLL12 TUBA1B TUBA1C TUBA4A TUBB TUBB4B TUBB6 TUBG1 TUFM TWF1 TXLNA TXN TXNDC12 TXNDC5 TXNL1 TXNRD1 TYMS U2AF1 U2AF2 U2SURP UACA UBA1 UBA2 UBAC2 UBAP2 UBAP2L UBE2A UBE2M UBE2N UBN1 UBR4 UBR5 UBTF UCHL5 UFD1 UGDH UGGT1 UGP2 UHRF1 UMPS UNC45A UPF1 UPF2 UPF3B UQCRC1 UQCRC2 UQCRFS1 USO1 USP10 USP14 USP15 USP39 USP5 USP7 USP9X UTP14A UTP18 UTP20 UTP25 UTP4 VANGL1 VAPA VAPB VARS1 VASP VAT1 VCL VCP VDAC1 VDAC2 VDAC3 VEZF1 VIM VMAC VPS16 VPS18 VPS26A VPS35 VRK1 VWA8 WAC WARS1 WBP11 WDR1 WDR11 WDR12 WDR18 WDR3 WDR33 WDR36 WDR43 WDR5 WDR70 WDR74 WDR77 WDR82 WLS WNK1 WRNIP1 WTAP XAB2 XPO1 XPO5 XPOT XRCC1 XRCC5 XRCC6 XRN1 XRN2 YAF2 YARS1 YBX1 YBX3 YES1 YIPF3 YLPM1 YME1L1 YTHDC2 YTHDF2 YTHDF3 YWHAB YWHAE YWHAG YWHAH YWHAQ YWHAZ ZBED1 ZBTB10 ZBTB21 ZBTB25 ZC3H11A ZC3H18 ZC3H4 ZC3HAV1 ZCCHC8 ZCRB1 ZDHHC5 ZFC3H1 ZFR ZG16B ZKSCAN1 ZNF148 ZNF207 ZNF281 ZNF326 ZNF598 ZNF609 ZNF622 ZNF638 ZNF740 ZNF787 ZRSR2 ZYX
